Gene lists read by software from the paper's tables and supplementary files (Rummagene). Names were converted to human gene symbols, whatever the organism studied; row order is not kept.

Genes (1618): A2M A2ML1 AAAS AADACL3 AAGAB AASS ABAT ABCB1 ABCC3 ABHD1 ABHD11 ABHD17A ABHD5 ABLIM1 ABLIM2 ABLIM3 ABRACL ABT1 ACACB ACAD11 ACADL ACER3 ACKR1 ACKR2 ACKR3 ACKR4 ACLY ACOT13 ACOT7 ACSL4 ACSS1 ACSS2 ACTA2 ACTC1 ACTG2 ACTN2 ADAM19 ADAM28 ADAM8 ADAMTS9 ADAMTSL5 ADGRA2 ADGRF1 ADGRF5 ADGRG1 ADGRG2 ADGRL1 ADGRL4 ADH7 ADK ADPRM ADPRS AEBP1 AEN AGFG2 AGR2 AGT AGTPBP1 AGTR1 AHCY AHNAK AIF1 AIF1L AIG1 AIMP2 AKAP12 AKAP5 AKR1B1 AKR1C1 AKT3 ALG13 ALOX12 ALOX5 ANGPT2 ANGPTL1 ANKRD1 ANKRD28 ANKRD35 ANP32A ANPEP ANTXR1 ANXA5 ANXA6 ANXA9 AP2A1 AP3M2 APOBEC1 APOE APOO APOOL APPBP2 APPL2 AQP3 ARAF ARAP1 ARG2 ARHGAP11A ARHGAP20 ARHGAP25 ARHGDIB ARID4A ARID4B ARL15 ARPC1B ARRB1 ARRDC3 ARRDC4 ASB9 ASNS ASPA ASPN ASS1 ATAD2B ATF3 ATF5 ATG14 ATL2 ATM ATN1 ATOSA ATP1A2 ATP1B3 ATP6V0C ATP6V1B1 ATP6V1C2 ATP6V1G1 ATP8B1 AUTS2 AVEN AZGP1 B3GALT5 B3GNT3 B4GALNT1 B4GALT1 BACE2 BARX2 BASP1 BAX BAZ2B BBOX1 BBS7 BCAR3 BCAS4 BCKDK BCL10 BCL11B BCL2L14 BCL3 BCLAF1 BCR BEND6 BEX3 BFAR BGN BHLHA15 BICC1 BICD1 BLNK BMP5 BNC1 BNIPL BOLA3 C1D C1QA C1QC C1QTNF3 C1QTNF7 C1S C4A C7 CA12 CA2 CA9 CACNA1A CACNB2 CALHM5 CAMSAP3 CAPG CAPSL CARF CASD1 CASP14 CASP3 CASP6 CASQ1 CASQ2 CAV2 CCBE1 CCDC122 CCDC160 CCDC3 CCDC34 CCDC50 CCDC59 CCL14 CCL19 CCL20 CCL21 CCL28 CCN1 CCN2 CCNB2 CCND1 CCNG2 CD151 CD207 CD209 CD274 CD276 CD302 CD34 CD38 CD44 CD48 CD53 CD59 CD70 CD80 CD86 CDC25B CDC25C CDC50B CDC6 CDCA3 CDH11 CDH19 CDH6 CDK1 CDK2AP1 CDK2AP2 CDK5R1 CDKL1 CDKN2A CEBPB CENPA CENPF CENPK CENPO CENPT CEP162 CEP170B CEP55 CERS2 CERS3 CFAP20 CFL2 CFTR CH25H CHAC1 CHAF1A CHCHD5 CHCHD7 CHEK1 CHI3L2 CHN2 CHODL CHRAC1 CHRDL1 CHRNA7 CHST10 CHST15 CHST4 CHST9 CHSY1 CIB1 CILK1 CILP CIPC CIT CITED2 CITED4 CKAP2 CKS2 CLCA1 CLDN11 CLDN17 CLDN4 CLDN8 CLEC14A CLEC1A CLEC2D CLEC3B CLIC2 CLMP CLN5 CLPTM1L CLPX CLU CLUH CLVS1 CLYBL CMKLR1 CMKLR2 CNFN CNN3 CNNM2 CNOT8 CNPY2 CNTFR CNTLN CNTN4 COL14A1 COL17A1 COL21A1 COL3A1 COL4A1 COL5A2 COL6A3 COLGALT1 COPS9 COQ8A CORO2A COX10 COX17 CPA1 CPA4 CPEB4 CPED1 CPOX CPSF4 CPSF6 CPVL CPXM1 CPXM2 CRCT1 CREBRF CRIM1 CRISPLD1 CRISPLD2 CRKL CRNN CRTC1 CSF2RB CSRP2 CSRP3 CTBP2 CTDNEP1 CTPS1 CTSC CTSH CTSK CTSS CTSZ CTTNBP2NL CTXN3 CWH43 CXADR CXCL10 CXCL12 CXCL2 CXCL9 CXCR1 CXCR2 CXXC5 CYB5R1 CYCS CYFIP2 CYP1A1 CYP7B1 CYRIA CYSLTR2 CYSRT1 CYSTM1 CYYR1 DAAM2 DAB2 DAPL1 DBNDD2 DBT DCAF10 DCAF15 DCAF5 DCBLD1 DCLRE1B DCN DCUN1D3 DDAH1 DDI2 DDIAS DDR1 DDT DDX17 DDX31 DDX39A DECR1 DEF6 DENND11 DENND1B DENND2A DEPTOR DESI1 DGAT2 DGKZ DHPS DHRS4 DIXDC1 DKK2 DLG2 DLG5 DLGAP5 DLX2 DMKN DMP1 DMTF1 DMXL2 DNAJB11 DNAJC15 DNAJC6 DNPEP DOCK11 DOCK5 DOLK DPCD DPM2 DPM3 DPT DPYD DRAP1 DSE DTWD1 DTX4 DUOX1 DUSP4 DYDC1 DYNAP DYNLL2 DYNLT1 DYRK3 E2F1 E2F3 E2F4 E2F7 E2F8 EBF1 ECE1 ECSCR EDNRB EEF2K EFEMP1 EFEMP2 EFNB2 EGLN3 EHD1 EI24 EIF2B2 ELAPOR1 ELAVL2 ELF4 ELF5 ELK1 ELL2 ELL3 ELMO3 EMC6 EML4 ENAH ENC1 ENG ENHO ENO1 ENPEP ENPP2 ENPP5 ENTPD1 EPCAM EPHA2 EPHB4 EPHX2 EPM2A ERAL1 ERCC6L2 ERF ERI2 ERMARD ERO1A ESPL1 ESRRG ESYT1 ETS1 ETV1 ETV4 EVI2B EXO1 EXOSC6 EXPH5 EXT1 EZH1 F2RL1 F2RL2 F8 FABP3 FABP5 FADS1 FADS3 FAM117B FAM131C FAM13C FAM168A FAM177A1 FAM180A FANCD2 FAP FARSA FAS FAT1 FAT3 FBLIM1 FBLN5 FBN1 FBXL7 FBXO30 FBXO32 FBXO44 FCER1A FCER1G FCHO1 FDPS FDX2 FERMT1 FERMT2 FGF2 FGFBP1 FGFR2 FGL2 FHL1 FHL2 FHL3 FHL5 FITM2 FKBP2 FLAD1 FLI1 FLNC FLRT2 FLRT3 FLT1 FMO1 FMO2 FMO5 FMOD FN1 FNBP1 FNDC1 FOSL1 FOXA1 FOXC2 FOXK2 FOXM1 FOXO4 FOXP4 FREM1 FRMD3 FRMPD1 FRRS1 FRZB FST FTL FUT8 FZD10 FZD6 FZD7 G6PC3 GAB1 GABRP GALNT10 GALNT18 GANC GAS2L1 GASK1A GASK1B GATAD2A GBA1 GBP1 GCH1 GCHFR GCLM GCNT1 GCOM1 GDPD2 GFER GFRA2 GGACT GHR GINS2 GIPC2 GJB5 GK GK5 GLDN GLIPR1 GLMP GLO1 GLRX GLT8D2 GLUD1 GMDS GNA15 GNB5 GNE GNG10 GNG11 GOLM1 GPC3 GPC6 GPM6B GPN3 GPR183 GPR21 GPR39 GPR52 GPR82 GPT2 GPX2 GPX3 GRAMD1A GRAMD1C GRB10 GREB1L GREM1 GRHL3 GRIA3 GSS GSTA4 GSTO1 GUCD1 GUSB GXYLT2 GYS1 HACE1 HACL1 HAUS1 HAUS2 HBB HBP1 HCFC2 HCLS1 HEY1 HEY2 HFM1 HGF HHAT HID1 HINT1 HINT2 HK2 HLF HMCN2 HMGA1 HMGCR HMMR HOMER3 HOPX HPGD HSD11B1 HSD3B1 HSF1 HSPB6 HTR2A HTRA3 HTRA4 HYCC2 HYI HYOU1 ICAM1 ID2 IDH3G IDO1 IDS IER3 IFI16 IFNE IGF1 IGF2BP2 IGFBP4 IGSF10 IGSF23 IKZF2 IL13RA1 IL17D IL17RD IL18 IL1A IL20 IL33 IL36R IL5 INHBA INKA1 INPP4B INSIG1 INSR INTS8 IQGAP3 IQSEC2 IRAK1 ISOC1 ITGA1 ITGA2 ITGA4 ITGA5 ITGA8 ITGB4 ITGB6 ITGBL1 ITM2A ITPK1 ITPR2 ITPR3 IVL JAM3 JAML JPH2 JPT1 KAT5 KATNAL1 KBTBD8 KCNE1 KCNG3 KCNJ2 KCNJ3 KCNJ8 KCNK10 KCNK5 KCNMB1 KCNN4 KCNQ5 KDELR1 KDF1 KDR KERA KIAA0319 KIAA0408 KIAA0930 KIAA1191 KIAA1549L KIF23 KIT KL KLF13 KLF9 KLHDC9 KLHL23 KLHL8 KRAS KRT18 KRT19 KRT34 KRT8 L2HGDH LAMA4 LAMB2 LAMP1 LAMTOR1 LAMTOR2 LARGE2 LCLAT1 LCN2 LCP1 LDLRAP1 LEF1 LGI1 LGR6 LIF LIFR LIMS2 LIPG LITAF LIX1L LMCD1 LMNB1 LMO2 LNPEP LOX LPAR1 LPAR3 LPCAT4 LPL LRCH2 LRIG3 LRP11 LRP2BP LRP4 LRRC20 LRRC4C LRRC66 LRRC8A LRRC8B LRRIQ3 LRRTM4 LSR LTBP2 LUC7L3 LUM LYAR LYPD5 LYRM7 LYSET LYST MAD2L1 MAGI3 MAGOH MAN2A2 MANF MANSC4 MAOA MAP1A MAP1B MAP3K1 MAP3K14 MAP7D1 MAPDA MAPK10 MAPK8IP1 MAPT MARK1 MAST2 MATN2 MBOAT1 MBOAT7 MBTD1 MCAM MCM4 MCU MCUB MDGA2 MDK ME1 MECOM MED10 MEDAG MEIS1 MELK METAP2 MFAP2 MFAP3L MFAP5 MFGE8 MFSD2A MGA MGAT4B MGME1 MGMT MGP MID1IP1 MIER3 MIF MINPP1 MKRN2OS MLLT11 MLST8 MMAB MMP12 MMP13 MMP16 MMP2 MMP27 MMP3 MMP7 MMP9 MMRN1 MN1 MOB3C MOB4 MOCS1 MOCS2 MOGAT1 MORC3 MOV10 MOXD1 MPEG1 MPG MPP1 MPV17L2 MPZL3 MRAP2 MRPL11 MRPL13 MRPL14 MRPL15 MRPL17 MRPL18 MRPL2 MRPL28 MRPL30 MRPL38 MRPL4 MRPL40 MRPS17 MRPS2 MRPS23 MRPS7 MS4A2 MS4A4A MSANTD3 MSLN MSRB2 MSRB3 MSS51 MSX1 MTAP MTFP1 MTFR2 MTHFD1L MTMR11 MTMR6 MTMR7 MTR MUC1 MUC13 MUC15 MUC20 MUC21 MUC4 MVK MX2 MXRA5 MYADM MYB MYBL1 MYCBP2 MYCT1 MYL9 MYLK MYO1D MYO5C MYOC MYOM1 N4BP2 NAA10 NAAA NABP1 NACC1 NANOG NANS NAP1L1 NAXE NCALD NCAM1 NCEH1 NCKAP1L NCLN NCMAP NCS1 NDC80 NDRG1 NDUFA1 NDUFA10 NDUFA2 NDUFA7 NDUFB1 NDUFB2 NDUFB5 NDUFB7 NDUFB9 NDUFC2 NDUFS2 NECTIN2 NECTIN3 NEDD8 NEIL3 NEK1 NEK2 NELFE NEMP2 NENF NET1 NFE2L1 NFIL3 NFKBIE NGFR NHP2 NHS NIPAL1 NKG7 NKTR NKX6-1 NLN NNAT NOD1 NOL4L NOVA1 NPM3 NPR2 NPRL3 NQO1 NR2F1 NR2F2 NR4A2 NRARP NREP NRG4 NRM NRP1 NRXN1 NSA2 NT5DC2 NT5E NTF3 NTN4 NTRK3 NUCB2 NUDC NUFIP1 NUP62 NXT1 OASL OAZ1 OCIAD2 OGFOD2 OGFRL1 OGT OIP5 OLFM4 OLFML2A OMD ORAI1 ORAI3 OSTC OXCT1 P2RX4 P2RX5 P2RY12 P2RY14 P2RY4 P3H2 PABIR2 PACSIN2 PAK1 PAK1IP1 PALM2AKAP2 PALMD PAPSS2 PAQR3 PBX4 PC PCDH19 PCIF1 PCLO PCOLCE2 PCP4L1 PCSK7 PCYT1B PDAP1 PDCD4 PDE1A PDE3A PDE3B PDE5A PDE6C PDE7B PDE8B PDK3 PDK4 PDLIM1 PDLIM3 PDPN PDZRN4 PEAR1 PECAM1 PEX11B PFDN4 PFDN6 PFKFB3 PGAM1 PGAP6 PGD PGLS PGM5 PGP PHEX PHKG2 PHLDA1 PHTF2 PHYHD1 PI15 PI16 PIAS3 PIGL PIK3AP1 PIK3C3 PIP4K2A PIP4P2 PITPNM2 PITPNM3 PKDCC PKIA PKM PKP2 PLA2G12A PLA2G7 PLA2R1 PLAT PLAU PLAUR PLB1 PLCB1 PLCL1 PLEK2 PLEKHG3 PLEKHS1 PLK4 PLN PLP1 PLP2 PLPP2 PLSCR4 PLXDC1 PLXNA4 PLXND1 PMEPA1 PMF1 PNISR PNP PNPLA2 POC1A PODXL POF1B POGLUT1 POLR1D POLR2I POLR3F POLR3G POMGNT1 POMT1 POP7 POPDC1 POSTN PPARG PPP1CC PPP1R14B PPP1R14C PPP1R18 PPP1R1A PPP2R5A PPP4R1 PRDX4 PRELP PREX2 PRKAB1 PRKCB PRKG1 PRMT7 PRPF19 PRPF39 PRPS1 PRR12 PRR14 PRRC2A PRRG4 PRSS23 PRSS27 PRTG PRUNE2 PRXL2A PSMB5 PSMG4 PSPH PSRC1 PTBP2 PTGER2 PTGER3 PTGES PTGES3 PTGFR PTGIS PTGS2 PTHLH PTK7 PTN PTP4A1 PTP4A2 PTPMT1 PTPRC PTRH1 PTRHD1 PTTG1 PWP1 PXDC1 PYCR2 PYGM R3HCC1L R3HDM4 RAB11B RAB27A RAB27B RAB2B RAB3D RAB3IP RABIF RACGAP1 RAD51 RAD51AP1 RAD9A RAI14 RAMP2 RAP2C RAPGEF5 RAPGEFL1 RARA RASGRF2 RASL12 RASSF2 RASSF6 RASSF8 RBFOX1 RBM15B RBM24 RBM42 RBP4 RBPMS2 RCAN2 RCAN3 RECK REEP1 REL RERG RERGL RFK RGL1 RGL2 RGS18 RGS4 RGS5 RHBDD2 RHBDF1 RHCG RHOBTB1 RHOC RHOJ RHOQ RHOT2 RIPOR2 RNASEL RND1 RNF113A RNF138 RNF14 RNF144B RNF149 RNF224 RNPEP RORB RPA2 RPIA RPL10A RPL36AL RPLP1 RPP40 RPS20 RPS27L RPS6KA1 RRAS RSL24D1 RTN4R RUBCN RUBCNL RUNX1T1 RUSC2 RWDD1 S100A7 S100Z S1PR3 SACK1A SAMD1 SAMD5 SAMSN1 SAP30BP SBSN SCAF1 SCAMP3 SCAND1 SCAPER SCARA5 SCD SCD5 SCEL SCG3 SCML2 SCN7A SCNN1A SDC1 SDC3 SDC4 SDF4 SDK2 SDR16C5 SEC61G SELENBP1 SELENOS SELP SEMA3B SEMA3E SEMA4D SEMA6A SEPHS2 SERF2 SERPINE2 SERPINF1 SERPING1 SERPINH1 SESN1 SESN3 SETX SF3B1 SF3B5 SF3B6 SFR1 SFRP2 SGCB SGSM1 SGSM3 SH3BP5 SH3GL1 SH3GLB2 SH3KBP1 SHANK2 SHB SHCBP1 SHE SHF SIDT2 SIX1 SIX2 SKA2 SLC12A2 SLC13A4 SLC16A14 SLC16A7 SLC16A9 SLC19A2 SLC1A1 SLC1A3 SLC20A1 SLC22A15 SLC22A17 SLC22A3 SLC22A4 SLC23A1 SLC25A1 SLC25A20 SLC25A24 SLC25A36 SLC27A6 SLC28A3 SLC2A12 SLC33A2 SLC34A3 SLC35B3 SLC35F3 SLC35G1 SLC37A1 SLC38A12 SLC39A13 SLC39A3 SLC39A8 SLC49A4 SLC5A8 SLC66A3 SLC6A6 SLC7A10 SLC9A1 SLC9A2 SLC9A7 SLC9A9 SLITRK6 SLN SLPI SMAGP SMAP2 SMARCAD1 SMARCB1 SMPD1 SMPD2 SMPD3 SMS SMTN SMTNL2 SNCAIP SNRPD1 SNRPF SNRPG SNX10 SNX11 SOBP SORBS1 SORBS3 SORD SOX4 SOX9 SP110 SPAG1 SPAG7 SPARCL1 SPC25 SPCS1 SPCS3 SPINT2 SPNS1 SPP1 SPRED1 SPTSSA SQLE SRA1 SRD5A1 SRGN SRPX SS18L2 SSBP2 SSH2 SSPN SSU72 ST14 ST3GAL1 ST6GAL2 ST6GALNAC1 ST6GALNAC4 ST8SIA2 ST8SIA4 STAB1 STARD10 STARD4 STBD1 STIM1 STK38 STX17 STX3 STXBP1 SUSD4 SYNE2 SYNPO2 SYS1 TACC3 TAF1D TAF5L TAGLN TAPBP TARBP1 TBC1D2 TBCA TBCC TBX18 TBX3 TBX5 TC2N TCEAL8 TCEAL9 TCF21 TCF4 TCF7 TCF7L1 TDRD7 TEAD4 TENM3 TENT4A TESK1 TESK2 TFCP2L1 TFEC TFRC TGFA TGFB3 TGM1 TGM2 THAP4 THAP7 THEM5 THOC3 TIGAR TIMP1 TIMP3 TINAGL1 TM4SF1 TM6SF1 TM7SF2 TMC4 TMCC3 TMED5 TMEFF2 TMEM116 TMEM139 TMEM14A TMEM160 TMEM164 TMEM171 TMEM176B TMEM182 TMEM260 TMEM38A TMEM40 TMEM44 TMEM47 TMEM63B TMEM98 TMEM9B TMOD2 TMPRSS4 TMSB10 TMSB15A TNFRSF21 TNFSF10 TNS1 TNS4 TOE1 TOMM40 TOR1A TP53I11 TP53INP2 TPBG TPM1 TPM2 TPMT TPPP3 TPRG1 TRAF6 TRAP1 TRAPPC1 TRAPPC2L TRAPPC5 TRIM8 TRMT10C TRPM6 TSC22D2 TSGA13 TSLIG3B TSPAN1 TSPAN12 TSPAN17 TSPAN18 TSPO TTC13 TTC39C TTC9 TTLL1 TTPA TUBB2B TUFM TUFT1 TULP3 TUSC2 TXNDC17 TXNDC9 TXNIP TYROBP TYSND1 UACA UBALD2 UBASH3B UBD UBE2C UBE2J2 UBE2QL1 UBE2T UBN2 UGT8 UHRF1 UQCRB USP2 UXS1 VANGL1 VAPB VASH2 VCAN VDAC2 VEGFA VEGFB VEGFD VIM VPS28 VPS51 VSIG8 VSTM4 VTCN1 VWA5A VWF WDR25 WDR5 WDR83OS WHR1 WSB2 XDH XKRX XRCC2 XRN1 XTBD1 YBX2 YKT6 YOD1 YTHDC2 ZBTB11 ZBTB2 ZBTB22 ZCCHC14 ZDHHC14 ZDHHC2 ZDHHC21 ZFAND2A ZFP42 ZFP62 ZFPM2 ZHX1 ZNF181 ZNF239 ZNF25 ZNF385D ZNF397 ZNF511 ZNF585A ZNF608 ZNF618 ZNF662 ZNF782 ZNF829 ZNHIT6 ZPR1 ZRANB1 ZRANB2 ZSCAN4 ZYX
Column: mmc1.xlsx-Sheet1-Unnamed_1
Caption: squamous comparison and the ESMG spheroids vs freshly dissected ESMG comparison are provided in **Supplementary Table 1**  Supplementary Table 1

Genes (1616): A2M A2ML1 AAAS AAGAB AASS ABAT ABCB10 ABCB6 ABCC1 ABCC3 ABHD1 ABHD11 ABHD5 ABLIM1 ABLIM3 ABRACL ABT1 ACACB ACAD11 ACADL ACADSB ACER3 ACKR1 ACKR2 ACKR3 ACKR4 ACLY ACOT7 ACSS1 ACSS3 ACTA2 ACTG2 ACTN1 ADAM19 ADAM22 ADAM8 ADAMTS9 ADAMTSL4 ADAMTSL5 ADGRA2 ADGRF5 ADGRG1 ADGRG2 ADGRL1 ADGRL4 ADHFE1 ADORA1 AEBP1 AEN AGA AGT AGTR1 AHCY AHDC1 AIF1L AIG1 AIMP2 AK5 AKAP5 AKR1B1 AKR1C1 AKT1S1 AKT3 ALDH18A1 ALDH6A1 ALG13 ALG2 ALOX12 ALOX5 AMACR ANGPT2 ANGPTL1 ANKEF1 ANKRD35 ANKRD46 ANKRD55 ANKRD9 ANLN ANTXR1 ANXA6 ANXA8 ANXA9 AP1S2 AP2A1 AP3M2 APOBEC1 APOE APOO APOOL APPBP2 APPL2 AQP5 ARF6 ARG2 ARHGAP11A ARHGAP20 ARHGAP25 ARHGDIB ARID4A ARID4B ARL1 ARL15 ARMCX3 ARRB1 ARRDC3 ARRDC4 ARSK ASB9 ASGR2 ASPA ASPN ATF3 ATG2B ATG9A ATM ATN1 ATOSA ATOSB ATP1B3 ATP2A3 ATP2C2 ATP5MC3 ATP6V0C ATP6V1B1 ATP6V1C2 ATP6V1G1 ATP8B1 AUH AUNIP AUTS2 AVEN AZGP1 B3GNT3 B4GALNT1 B4GALT1 BACH2 BAG2 BASP1 BAX BAZ2B BCAS4 BCL11B BCL7C BCL9L BCR BEX3 BFSP1 BGN BICC1 BICDL1 BLNK BLOC1S2 BMP5 BNC1 BNIPL BOLA3 BPIFA1 C1QA C1QC C1QTNF3 C1QTNF7 C1S C4A C7 CA12 CA2 CA6 CACNA1A CADPS2 CALHM5 CAMSAP3 CAPG CAPN3 CAPN6 CARF CARM1 CASD1 CASP14 CASP3 CASQ1 CATSPER2 CAV2 CCBE1 CCDC102B CCDC15 CCDC28A CCDC3 CCDC34 CCDC50 CCDC85B CCL14 CCL19 CCL21 CCL28 CCL8 CCN1 CCN6 CCNB2 CCND1 CCNG2 CCT3 CD109 CD151 CD200R1 CD209 CD226 CD248 CD276 CD302 CD34 CD38 CD48 CD53 CD59 CD69 CD70 CD80 CD84 CD86 CDC20 CDC25B CDC25C CDC50B CDC6 CDCA3 CDCA5 CDH11 CDH6 CDK1 CDK16 CDK2AP2 CDK5R1 CDKAL1 CDKL1 CDKN2A CDO1 CDSN CDT1 CEBPB CENPA CENPF CENPK CENPO CENPT CEP170B CEP55 CERS2 CERS3 CERS6 CERT1 CGNL1 CGREF1 CH25H CHAF1A CHAF1B CHCHD4 CHCHD5 CHCHD7 CHD2 CHEK1 CHI3L2 CHODL CHRAC1 CHRDL1 CHST15 CHSY1 CIB1 CILK1 CILP CIT CKAP2 CKS2 CLCA1 CLCN3 CLDN17 CLDN4 CLEC14A CLEC1A CLEC2D CLEC3B CLIC2 CLMP CLSPN CLUH CLVS1 CLYBL CMKLR1 CMKLR2 CNFN CNN3 CNNM2 CNOT3 CNOT8 CNTLN CNTN4 COL14A1 COL17A1 COL21A1 COL3A1 COL5A2 COL6A3 COLGALT1 COPA COPS3 COQ8A CORO2A COX10 COX7A2 CP CPA1 CPA4 CPEB3 CPEB4 CPED1 CPNE4 CPOX CPSF1 CPSF4 CPVL CPXM1 CPXM2 CRABP2 CRACR2A CRCT1 CREB3L1 CREB3L2 CREB3L4 CREBRF CRISPLD1 CRISPLD2 CRKL CRNN CSF2RB CSN3 CSRP2 CTBP2 CTDNEP1 CTNNA1 CTPS1 CTSH CTSK CTSS CTXN3 CWH43 CXCL10 CXCL12 CXCL2 CXCL9 CXCR1 CXXC5 CYB5B CYBB CYCS CYP1A1 CYP7B1 CYRIA CYSLTR1 CYSLTR2 CYSRT1 CYYR1 DAB2 DACH1 DBNDD2 DBNL DBT DCAF10 DCAF15 DCBLD1 DCLRE1B DCN DCTD DDAH1 DDI2 DDIAS DDR1 DDT DDX31 DDX39A DEAF1 DECR1 DEF6 DENND1B DENND2A DEPTOR DERL3 DESI1 DGAT2 DGKZ DHPS DHRS11 DHRS3 DHRS4 DIXDC1 DKK2 DLG2 DLG5 DLGAP5 DLX2 DMKN DMP1 DMTF1 DMXL2 DNAJC12 DNAJC15 DNAJC25 DNAJC6 DNPEP DNTTIP1 DOCK11 DPCD DPM2 DPP4 DPT DRAP1 DSE DTWD1 DTX4 DUSP3 DUSP4 DYDC1 DYNAP DYNC1LI1 DYNLL2 DYNLT1 DYRK3 E2F1 E2F3 E2F4 E2F7 E2F8 EBF1 ECE1 ECHDC2 ECSCR ECSIT EDNRA EDNRB EEF1AKMT1 EEF2K EFEMP2 EFHD1 EFNB2 EGLN3 EHD1 EI24 EIF2B2 EIF4E2 ELAPOR1 ELAVL2 ELF4 ELF5 ELMO3 ELOVL1 EML4 ENAH ENC1 ENG ENHO ENO1 ENPEP ENPP1 ENPP2 ENTPD1 ENTREP3 EPDR1 EPHA2 EPHB4 EPHX1 ERAL1 ERBB4 ERCC6L2 ERF ERICH3 ERO1A ESPL1 ESRRG ESYT1 ETS1 ETV3 ETV4 EVI2B EXO1 EXOSC5 EXOSC6 EXT1 EZH1 F5 F8 FAAH2 FABP3 FABP5 FADS1 FADS3 FAM107A FAM114A1 FAM117B FAM131C FAM162B FAM168A FAM177A1 FAM177B FAM180A FAM184A FAM3C FAM89A FAP FARSA FAT1 FBLIM1 FBLN5 FBN1 FBXL7 FBXO30 FBXO32 FBXO34 FBXO44 FCER1A FCER1G FCGR2B FCHO1 FDPS FDX2 FERMT1 FERMT2 FGF10 FGF2 FGFBP1 FGFR2 FGL2 FHIP2A FHL1 FHL2 FHL3 FHL5 FITM2 FKBP2 FKBP4 FKBP7 FLAD1 FLI1 FLNC FLRT2 FLRT3 FLT1 FMO1 FMO2 FMOD FN1 FNDC1 FOSL1 FOXC2 FOXK1 FOXK2 FOXM1 FOXP4 FREM1 FRMD3 FRMD4B FRMPD1 FRRS1 FRZB FST FUS FZD6 FZD7 G6PC3 GABARAPL1 GABRP GALNT10 GALNT12 GANC GAS2L1 GASK1A GASK1B GATAD2A GATM GBA1 GCH1 GCHFR GCLM GCOM1 GEMIN4 GFER GFPT1 GHR GINS2 GIPC2 GJB5 GLDN GLIPR1 GLMP GLO1 GLT8D1 GLT8D2 GLUD1 GMDS GNA12 GNA15 GNB5 GNE GNG10 GNG11 GOLPH3L GP2 GPC3 GPC6 GPM6B GPR183 GPR21 GPR39 GPR52 GPT2 GPX2 GPX3 GRAMD2A GRB10 GREB1L GREM1 GRK3 GRWD1 GSK3A GSS GSTO1 GUCD1 GULP1 GUSB GYS1 HACL1 HAL HAUS1 HAUS2 HAVCR2 HBB HBEGF HBP1 HCFC2 HCLS1 HDGF HEY2 HGF HIF1A HK2 HLF HMGA1 HMGCR HMGCS1 HMMR HOMER2 HOMER3 HPGD HSD11B1 HSF1 HSPA4L HTR2A HTRA3 HTRA4 HYCC2 HYI HYKK ICE2 ICMT ID1 IDH3G IDS IER3 IFI16 IFIT1 IFNE IFT57 IGF1 IGF2BP2 IGFBP4 IGSF10 IGSF11 IGSF23 IGSF3 IKZF2 IL10 IL13RA1 IL17D IL17RD IL18 IL18R1 IL1A IL33 IL36R IL5 INHBA INKA1 INPP4B INSR INTS1 IQGAP3 IRAK1 IRF6 ISOC1 ITGA1 ITGA11 ITGA2 ITGA4 ITGA8 ITGB1 ITGB4 ITGB6 ITGBL1 ITM2A ITPK1 ITPKA ITPR2 ITPR3 IVL JAG1 JAM3 JAML JCHAIN JPH2 JPT1 KAT2A KAT5 KATNAL1 KBTBD4 KCNE1 KCNJ2 KCNJ8 KCNK10 KCNK5 KCNQ5 KDELR3 KDF1 KDR KERA KIAA0408 KIAA0930 KIF20A KIF20B KIF23 KIF24 KIT KL KLF13 KLF9 KLHDC9 KLHL15 KLHL23 KNG1 KRAS KRT19 KRT34 KTN1 L2HGDH LAMA4 LAMP1 LAMTOR1 LAMTOR2 LCP2 LDLRAP1 LEF1 LHFPL1 LHX8 LIF LIFR LIG1 LIMS2 LIPA LIPG LIX1L LMAN1 LMAN1L LMNA LMNB1 LNPEP LOX LPAR1 LPAR2 LPAR3 LPAR5 LPCAT4 LPL LRCH2 LRG1 LRGUK LRP11 LRP4 LRP8 LRRC20 LRRC8A LRRIQ3 LRRTM4 LSR LTBP2 LUC7L3 LUM LY9 LYAR LYPD5 LYPD6 LYRM7 LYSMD3 LYST LYZ MACROD1 MAD2L1 MAGED1 MAGOH MAN1A1 MAOA MAP1B MAP7D1 MAPDA MAPK10 MAPK1IP1L MAPK8IP1 MAPT MARK1 MAST2 MBD3 MBOAT7 MBTD1 MCAM MCEE MCM4 MCOLN2 MCU MCUB MDK ME1 MECOM MED10 MED27 MEDAG MEF2A MEIS1 MELK MET METTL24 MFAP2 MFAP5 MFGE8 MFSD2A MFSD8 MGA MGME1 MGP MID1IP1 MIER3 MIF MINPP1 MKRN2OS MKS1 MLLT11 MLLT3 MLST8 MMAB MME MMP12 MMP13 MMP16 MMP19 MMP2 MMP27 MMP3 MMP7 MMP9 MOB3C MOB4 MOCS1 MOCS2 MOGAT1 MON1B MOV10 MOXD1 MPEG1 MPPED2 MPV17L2 MPZL3 MRPL11 MRPL17 MRPL2 MRPL28 MRPL30 MRPL38 MRPL4 MRPL40 MRPL58 MRPS2 MRPS23 MRPS7 MS4A2 MS4A4A MSANTD3 MSLN MSRB2 MSRB3 MSX1 MTAP MTCH1 MTFP1 MTFR2 MTHFD1L MTMR6 MTMR7 MTR MTSS1 MUC1 MUC13 MUC15 MUC20 MUC21 MUC4 MVK MX2 MXRA5 MYB MYBL1 MYCBP2 MYCT1 MYLIP MYLK MYO10 MYO19 MYO1D MYOC MYOM1 N4BP2 NAA10 NAAA NAB1 NABP1 NACC1 NAP1L1 NAXE NBEAL1 NCALD NCAM1 NCEH1 NCF2 NCKAP1L NCLN NCS1 NDRG1 NDUFA1 NDUFA10 NDUFA7 NDUFB5 NDUFB7 NDUFB9 NDUFC2 NDUFS8 NDUFV1 NEIL3 NEK2 NELFE NENF NET1 NFIL3 NFKBIE NGFR NHLRC3 NHP2 NHS NIBAN1 NIPAL1 NIPAL4 NKG7 NKTR NLRX1 NNAT NOL4L NOL6 NOVA1 NPEPL1 NPM3 NPPB NPR1 NPR2 NPRL3 NQO1 NR2F1 NR2F2 NR4A3 NRARP NREP NRG4 NRM NRP1 NRXN1 NSDHL NSUN2 NT5E NTN4 NTRK3 NUDC NUDT6 NUF2 NUFIP1 NUP43 NUP62 NXT1 OASL OGFOD2 OGT OIP5 OLFML2A OMD ORAI1 ORAI3 OTOGL OTUB1 OTULINL OXCT1 P2RX5 P2RY12 P2RY14 P2RY4 P3H2 P4HA1 PABIR2 PADI3 PAIP2B PAK1IP1 PALM2AKAP2 PAQR3 PAQR6 PBX4 PCDH19 PCIF1 PCLO PCNX4 PCOLCE2 PCP4L1 PCYT1B PDAP1 PDCD1LG2 PDCD4 PDE12 PDE1A PDE3A PDE3B PDE5A PDE6C PDE7B PDE8A PDE8B PDK4 PDLIM1 PDLIM3 PDPN PEAR1 PECAM1 PEF1 PFDN4 PFDN6 PFKFB3 PGAM1 PGD PGLS PGLYRP1 PGM2L1 PGM5 PGP PHACTR1 PHEX PHKG2 PHLDA1 PHTF2 PHYHD1 PI15 PI16 PIAS3 PIGL PIP4K2A PIP4P2 PITPNM1 PITPNM2 PKDCC PKIA PKM PLA1A PLA2G12A PLA2G7 PLAU PLAUR PLB1 PLCB1 PLD2 PLEK2 PLEKHG3 PLEKHM2 PLEKHS1 PLK2 PLK3 PLK4 PLN PLP2 PLPBP PLPP2 PLPP5 PLSCR4 PLXDC1 PLXND1 PM20D2 PMEPA1 PMF1 PNISR PNLIPRP3 PNO1 PNP POC1A PODXL POLA2 POLD1 POLR1D POLR2I POLR3G POMGNT1 POP7 POPDC1 POPDC3 POSTN POU2AF3 PPARG PPP1CC PPP1R14B PPP1R14C PPP1R18 PPP1R1B PPP1R9B PPP2R2C PPP4R1 PPRC1 PRAM1 PRCC PRDX5 PRELID3B PRELP PREX2 PRKCB PRKG1 PRLR PRMT7 PRPF19 PRPF31 PRPF39 PRPS1 PRR12 PRR14 PRRC1 PRRC2A PRRG4 PRSS23 PRUNE2 PRXL2A PSMA1 PSMD8 PSMG4 PSPH PSRC1 PTBP2 PTGDR PTGER3 PTGES PTGES3 PTGFR PTGIS PTGS2 PTHLH PTK7 PTN PTP4A2 PTPMT1 PTPN12 PTPRC PTRH1 PTTG1 PWP1 PYCR2 PYGM PYGO1 PYGO2 R3HDM4 RAB11B RAB27B RAB2B RAB3D RABIF RACGAP1 RAD51 RAD51AP1 RAMP2 RANBP1 RAPGEF4 RAPGEF5 RARA RASGRF2 RASL12 RASSF2 RBM15B RBM42 RBP4 RBPMS2 RCAN2 RCAN3 RECK REEP2 REL RERG RERGL RFK RFX6 RGL1 RGL2 RGS12 RGS18 RGS5 RHBDD2 RHBDF1 RHCG RHEB RHOBTB1 RHOC RHOJ RHOQ RIDA RIPK4 RIPOR2 RNASEK RNF113A RNF125 RNF128 RNF138 RNF149 RNF24 RNLS RNPEP RNPEPL1 ROBO1 RPLP1 RPS6KA1 RRAS RSL24D1 RSPH9 RTN4R RUBCN RUBCNL RUNX1T1 RUSC2 RXRA S100A7 S100Z SACK1A SAMD1 SAMD4B SAMD5 SAMSN1 SAP30BP SATB1 SBF1 SCAF1 SCAMP3 SCAND1 SCAPER SCARA5 SCD SCEL SCGN SCML2 SCN7A SDC1 SDC3 SDK2 SDR16C5 SEC31B SEC61G SELENBP1 SELENON SELENOO SELP SEMA3B SEMA4F SEMA6A SEPHS2 SERF2 SERP1 SERPINA1 SERPINB10 SERPINB2 SERPINE2 SERPINF1 SERPING1 SERPINH1 SERTM1 SESN1 SESN3 SF3B1 SF3B2 SF3B5 SF3B6 SFN SFR1 SFRP2 SGCB SGO1 SH3BP5 SH3GLB2 SH3KBP1 SHB SHCBP1 SHE SHF SIX2 SIX4 SKA2 SLC13A4 SLC16A10 SLC16A14 SLC16A7 SLC16A9 SLC1A1 SLC1A2 SLC1A3 SLC1A6 SLC20A1 SLC22A15 SLC22A17 SLC22A3 SLC22A4 SLC23A1 SLC25A1 SLC25A20 SLC25A21 SLC25A24 SLC25A36 SLC27A4 SLC27A6 SLC28A3 SLC2A12 SLC30A7 SLC31A2 SLC33A2 SLC34A3 SLC35A1 SLC35F3 SLC35G1 SLC37A1 SLC37A2 SLC38A12 SLC41A2 SLC44A3 SLC49A4 SLC5A3 SLC5A5 SLC66A3 SLC6A6 SLC7A10 SLC9A2 SLC9A9 SLCO2B1 SLCO4C1 SLN SMAGP SMAP2 SMARCA1 SMARCB1 SMPD1 SMPD2 SMPD3 SMPD4 SMS SNAPC2 SNRPD1 SNRPF SNTB1 SNX10 SNX11 SNX15 SNX21 SOBP SORBS1 SORBS3 SORD SOWAHB SOX15 SP4 SP6 SPAG1 SPAG7 SPARCL1 SPCS2 SPDEF SPNS1 SPP1 SPRED1 SPTSSA SPTY2D1 SQLE SRGN SRPX SSBP2 SSH2 SSPN SSU72 ST14 ST3GAL5 ST6GALNAC1 ST6GALNAC4 ST8SIA2 ST8SIA4 STAB1 STARD4 STC1 STIM1 STK11 STK38 STK39 STRN4 STUB1 STX17 STX3 STXBP1 STXBP6 STYX SUSD4 SUSD6 SYBU SYNE2 SYNPO2 SYT16 TAC4 TACC3 TADA3 TAF1D TAGLN TAPBP TARBP2 TATDN2 TBC1D15 TBC1D2 TBC1D8B TBCA TBCC TBX18 TBX3 TCEAL9 TCF4 TCF7 TDP2 TENM2 TENM3 TENT4A TESC TESK1 TFAP2C TFEC TFRC TGFA TGFB2 TGFB3 THAP4 THAP7 THBS1 THEM5 THOC3 TICRR TIGAR TIMM44 TIMP3 TINAGL1 TLR1 TM4SF1 TM6SF1 TM7SF2 TMC4 TMCC3 TMED1 TMEM14A TMEM160 TMEM164 TMEM171 TMEM185A TMEM213 TMEM260 TMEM39A TMEM40 TMEM45A TMEM47 TMEM63B TMEM65 TMEM80 TMEM98 TMEM9B TMOD2 TMPRSS4 TMTC1 TNFRSF11A TNFRSF17 TNFRSF21 TNFSF10 TNK2 TNS1 TNS4 TOE1 TOMM40 TP53 TP53I11 TP53INP2 TPBG TPD52L1 TPK1 TPM1 TPMT TPPP3 TPRG1 TRAP1 TRAPPC1 TRAPPC2L TRAPPC5 TRAPPC9 TRIM59 TRIM8 TRMT10C TROAP TRPM6 TSGA13 TSKU TSLIG3B TSPAN1 TSPAN17 TSPAN18 TSPO TTC9 TTL TTPA TUFM TULP3 TUSC2 TVP23B TXNDC12 TXNDC17 TXNDC9 TXNIP TYROBP TYSND1 UBA5 UBALD2 UBASH3B UBD UBE2C UBE2D4 UBE2J2 UBE2QL1 UBN2 UBOX5 UBXN6 UGT8 UHRF1 ULK1 UNC5B UQCRB USP2 UTP25 UXS1 VANGL1 VAV1 VCAM1 VCAN VEGFA VEGFB VEGFD VIM VPS28 VPS51 VRK1 VSIG8 VSNL1 VSTM4 VTCN1 VWA5A VWF WASHC1 WDR25 WDR81 WHR1 WIPI1 WSB2 XBP1 XDH XKRX XPNPEP2 XRCC2 YBX2 YKT6 YOD1 ZBED2 ZBTB2 ZCCHC14 ZDHHC14 ZDHHC7 ZFAND2A ZFAND2B ZFP62 ZKSCAN1 ZNF181 ZNF25 ZNF268 ZNF292 ZNF385D ZNF397 ZNF503 ZNF511 ZNF608 ZNF618 ZNF662 ZPR1 ZRANB2 ZSCAN4 ZYX
Column: mmc1.xlsx-Sheet1-Unnamed_5
Caption: squamous comparison and the ESMG spheroids vs freshly dissected ESMG comparison are provided in **Supplementary Table 1**  Supplementary Table 1

Paper: PMC5602779
